Gene lists read by software from the paper's tables and supplementary files (Rummagene). Names were converted to human gene symbols, whatever the organism studied; row order is not kept.

Genes (67): TIGD5 PRKDC KIAA2012 H4C13 ETFA FLNA PTPN23 TRPV4 XYLT2 OLFM2 ANAPC7 FPGS FOS PARP8 CDAN1 MXRA7 TNXB LRCOL1 PIK3C2B IFT46 TM4SF1 AQR HBZ TRAK2 BAG1 CTAG2 C11orf96 ACP7 TTLL9 RPS26 LRP5 ZER1 PCTP PSMG1 PSAP EMD PLEKHO1 GRHPR TLN1 PIR RORC MYH9 ZFAND6 TULP4 METTL22 BHLHA9 RIMS3 GET1 ZSCAN25 ENTREP3 KLC2 SPX AK1 BOP1 KRTAP10-3 DNAJC22 PDZD4 ELOB SLC8B1 RNGTT MCTP1 SLC16A10 NKAIN1 KIFC3 ZNF574 CAMP DUSP1
Column: 431_2022_Article_4544.nxml--Host_gene_gene_symbol
Caption: A total of 105,509 circRNAs, **3**  Differentially expressed circRNA, lncRNA, and mRNA in UCB-derived exosomes from the BPD and NBPD groupsOLFM2GRHPRTRAK2RNGTTTLN1LOC388588WRBTCONS_l2_00004567PLEKHO1MCTP1FLNAETFAZER1PSAP–MYH9TCEB2ZFAND6IFT46TRPV4TULP4PTPN23METTL22CDAN1MXRA7PRKDCBOP1ZNF498SLC24A6AQRANAPC7RIMS3RPS26RORCPIK3C2BLRP5SLC16A10MAGI2-AS3SNHG20SNHG17INKA2-AS1ITGA6-AS1ARHGAP22-IT1MALAT1AC068733.3LINC00461AC008056.2LINC01094BASP1-AS1AL139246.4LINC01467LINC01983AL356022.1SLC2A1-AS1LINC00582TEX41LINC01322UNC5B-AS1AC068831.2AP001981.2AC002094.2LINC00308LINC01149FOSPIRCAMPDUSP1FAM189BEMDHBZC11orf96XYLT2PSMG1TM4SF1PCTPHIST1H4LSPXBAG1ACP7TNXBAK1PARP8KRTAP10-3CTAG2BHLHA9RGPD4-AS1RP11-32D16.1RP13-631K18.5TIGD5KLC2LRCOL1DNAJC22KIAA2012NKAIN1TTLL9RPL23AP76LARP4PZNF574KIFC3FPGSPDZD4LINC01122

Genes (59): DUS2 NR5A1 TNFAIP1 PDZD4 FHL2 LRRC31 TPO SMS ZNF574 FANCC TRABD2B TIGD5 HOMER3 KIAA2012 PAX7 CRTC1 AK1 SMIM1 TRAF4 QSOX1 PARP8 SRSF2 HTT KLC2 ABCC10 LRRTM1 SLC10A3 PXN KCNC3 ZER1 PPIF NSMF CTDSPL CAMP PLBD2 KIFC3 FPGS PLB1 MYCBP2 NPNT PTPN18 FOS VPS37D RAB44 LRCOL1 DNAJC22 ENTREP3 NKAIN1 TM4SF1 RILPL2 PCYT2 DNAJA3 BHLHA9 DUSP1 TNXB ZFP36 UBALD1 APBB1 EMD
Column: 431_2022_4544_MOESM4_ESM.docx-0-Supplementary_Table_S3_LncRNA-miRNA-mRNA_regulations_in_network
Caption: Supplementary file4 (DOCX 41 KB)

Genes (46): RILPL2 NPNT ZNF574 SYMPK KLC2 NSMF KRTAP10-3 PRSS3 DUS2 TRAF4 PAX7 KIFC3 SMIM1 SBK3 MGP TNXB NKAIN1 APP VPS37D TTLL9 TM4SF1 RAB44 CRTC1 DNAJA3 QSOX1 PDZD4 DNAJC13 LRRC31 DNAJC22 SGTA FANCC APBB1 HAGHL TIGD5 FPGS EMD BHLHA9 PLB1 PXN MEN1 FERMT3 TPO ZER1 MYCBP2 PCYT2 ENTREP3
Column: 431_2022_4544_MOESM3_ESM.docx-0-Supplementary_Table_S2_CircRNA-miRNA-mRNA_regulations_in_network
Caption: 16 lncRNAs, 119 miRNAs, and 59 mRNAs, as shown in Fig. 7B and Table **S2**  Supplementary file3 (DOCX 34 KB)

Paper: PMC9395505
